Paper: PMC5638774
Gene lists read by software from the paper's tables and supplementary files (Rummagene). Names were converted to human gene symbols, whatever the organism studied; row order is not kept.

Column: molce-40-9-667.nxml--Modification
Caption: differentiation is not well known and are novel enough to investigate are shown in **Table 1**  The list of enzymes showing significant changes in gene expression levels during myoblast differentiationAcetylationSRC-1HDAC11MethylationMLL3PRDM9ASH1SETD7JHDM1DKDM5B
Genes (6): HDAC11, KDM5B, KDM7A, KMT2C, PRDM9, SETD7
